Gene lists read by software from the paper's tables and supplementary files (Rummagene). Names were converted to human gene symbols, whatever the organism studied; row order is not kept.

Genes (8): ABCB6, ATP5PF, F2, F3, F5, F7, F8, MAP3K14
Column: 978-3-030-53956-6_Chapter_16.nxml--Function
Caption: robustness of the algorithm given its built characteristics and swarm behavior in mind (Table **4**)  Results of algorithms on benchmark functionsF1HSGAABCCABBPSOBBPSOVProposed PSOF2F3F4F5F6F7F8

Paper: PMC7354807
